Gene lists read by software from the paper's tables and supplementary files (Rummagene). Names were converted to human gene symbols, whatever the organism studied; row order is not kept.

Genes (38): CCL2, CDH11, CDKN2A, COL4A1, COL7A1, CSF2, DKK1, DKK3, EDN1, EDN3, ESR1, ESR2, FGF2, GLB1, HGF, IL1A, IL1B, IL6, MAPK14, MIF, MMP1, MMP2, MMP7, MMP9, OXR1, OXSR1, PTGS2, SOD1, SOD2, TIMP1, TIMP2, TIMP3, TIMP4, TP53, VEGFA, WIF1, WNT3A, WNT5A
Column: main.nxml--Gene
Caption: and tissue repair, WNT pathway activation, neocollagenesis, metalloproteinase synthesis, estrogen receptors, and antioxidant mechanisms (**Table 1**)  List of the 39 genes assessed in the study, and their main function in the skinCCL2CDH11CDKN2ACOL4A1COL7A1CSF2DKK1DKK3EDN1EDN3ESR1ESR2FGF2GLB1HGFIL1AIL1BIL6MAPK14MIFMMP1MMP2MMP7MMP9NGR1OXR1OXSR1PTGS2SOD1SOD2TIMP1TIMP2TIMP3TIMP4TP53VEGFAWIF1WNT3AWNT5A

Paper: PMC9453522
